Paper: PMC5968480
Source: Rummagene, which extracts columns of genes from supplementary tables. Genes are given as human symbols even where the study used another organism, and not in the table's order.

Column: 12864_2018_4778_MOESM10_ESM.docx-1-Gene
Caption: according to the manufacturer’s protocol. In the subsequent experiments, the cDNA samples were diluted **10**  Table S5. Primers used for qPCR validation. (DOCX 12 kb)
Genes (10): FGF13 ACTG2 EGFL6 HOXD10 MGP HOXB2 FHL2 HOXB3 HOXB6 HOXB4
